Paper: PMC13753961
Gene lists read by software from the paper's tables and supplementary files (Rummagene). Names were converted to human gene symbols, whatever the organism studied; row order is not kept.

Column: jem_20260700_tables1.docx-1-DEGs_MFS_vs_HC
Genes (10): ACTA2, CCN2, COL1A1, COL1A2, COL3A1, FN1, PTK2, RHOA, ROCK1, TLN1
